Paper: PMC10065570
Gene lists read by software from the paper's tables and supplementary files (Rummagene). Names were converted to human gene symbols, whatever the organism studied; row order is not kept.

Column: NIHMS1836806-supplement-Supplementary_tables.xlsx-Klf-Unnamed_2
Genes (17): KLF1, KLF10, KLF11, KLF12, KLF13, KLF14, KLF15, KLF16, KLF17, KLF2, KLF3, KLF4, KLF5, KLF6, KLF7, KLF8, KLF9

Column: NIHMS1836806-supplement-Supplementary_tables.xlsx-Pou-Unnamed_4
Genes (15): POU1F1, POU2F1, POU2F2, POU2F3, POU3F1, POU3F2, POU3F3, POU3F4, POU4F1, POU4F2, POU4F3, POU5F1, POU5F2, POU6F1, POU6F2
